Paper: PMC6857542
Gene lists read by software from the paper's tables and supplementary files (Rummagene). Names were converted to human gene symbols, whatever the organism studied; row order is not kept.

Column: Data_Sheet_2.xlsx-Table_S2-Table_S2_Transcriptional_profile_of_ex_vivo_isolated_CD4_T_cells_following_stimulation_with_PMA_ionomycin
Caption: with low IFN signature (IFNlow); and (iii) four healthy donors (Supplementary Figure 6A and **Supplementary Table 2**)  Click here for additional data file
Genes (573): ABCB1 ABCF1 ABL1 ADA AHR AICDA AIRE ALAS1 APP ARG1 ARG2 ARHGDIB ATG10 ATG12 ATG16L1 ATG5 ATG7 ATM B2M B3GAT1 BATF BATF3 BAX BCAP31 BCL10 BCL2 BCL2L11 BCL3 BCL6 BID BLNK BST1 BST2 BTK BTLA C1QA C1QB C1QBP C1R C1S C2 C3 C4BPA C5 C6 C7 C8A C8B C8G C9 CAMP CARD9 CASP1 CASP10 CASP2 CASP3 CASP8 CCL11 CCL13 CCL15 CCL16 CCL18 CCL19 CCL2 CCL20 CCL22 CCL23 CCL24 CCL26 CCL3 CCL4 CCL5 CCL7 CCL8 CCND3 CCR1 CCR10 CCR2 CCR5 CCR6 CCR7 CCR8 CCRL2 CD14 CD160 CD163 CD164 CD19 CD1A CD1D CD2 CD209 CD22 CD24 CD244 CD247 CD27 CD274 CD276 CD28 CD34 CD36 CD3D CD3E CD4 CD40 CD40LG CD44 CD46 CD48 CD5 CD53 CD55 CD58 CD59 CD6 CD7 CD70 CD74 CD79A CD79B CD80 CD81 CD82 CD83 CD86 CD8A CD8B CD9 CD96 CD99 CDH5 CDKN1A CEACAM1 CEACAM6 CEACAM8 CEBPB CFB CFD CFH CFI CFP CHUK CIITA CISH CLEC4A CLEC4E CLEC5A CLEC6A CLEC7A CLU CMKLR1 CR1 CR2 CRADD CSF1 CSF1R CSF2 CSF2RB CSF3R CTNNB1 CTSC CTSG CTSS CUL9 CX3CL1 CX3CR1 CXCL1 CXCL10 CXCL11 CXCL12 CXCL13 CXCL2 CXCL8 CXCL9 CXCR1 CXCR2 CXCR3 CXCR4 CXCR6 CYBB DEFB1 DEFB103A DEFB103B DEFB4A DPP4 DUSP4 EBI3 EDNRB EEF1G EGR1 EGR2 ELP1 ENTPD1 EOMES ETS1 FADD FAS FCAR FCER1A FCER1G FCGR2A FCGR2B FCGRT FKBP5 FN1 FOXP3 FYN G6PD GAPDH GATA3 GBP1 GBP5 GFI1 GNLY GP1BB GPI GPR183 GUSB GZMA GZMB GZMK HAMP HAVCR2 HFE HLA-A HLA-B HLA-C HLA-DMA HLA-DMB HLA-DOB HLA-DPA1 HLA-DPB1 HLA-DQA1 HLA-DQB1 HLA-DRA HLA-DRB1 HLA-DRB3 HPRT1 HRAS ICAM1 ICAM2 ICAM3 ICAM4 ICAM5 ICOS ICOSLG IDO1 IFI16 IFI35 IFIH1 IFIT2 IFITM1 IFNA2 IFNAR1 IFNAR2 IFNB1 IFNG IFNGR1 IFNL1 IFNL2 IGF2R IKBKB IKBKE IKBKG IKZF1 IKZF2 IKZF3 IL10 IL10RA IL11RA IL12A IL12B IL12RB1 IL13 IL13RA1 IL15 IL16 IL17A IL17B IL17F IL18 IL18R1 IL18RAP IL19 IL1A IL1B IL1R1 IL1R2 IL1RAP IL1RN IL2 IL20 IL21 IL21R IL22 IL22RA2 IL23A IL23R IL26 IL27 IL2RA IL2RB IL2RG IL3 IL32 IL33R IL36R IL4 IL4R IL5 IL6 IL6R IL6ST IL7 IL7R IL9 ILF3 IRAK1 IRAK2 IRAK3 IRAK4 IRF1 IRF3 IRF4 IRF5 IRF7 IRF8 IRGM ITGA2B ITGA4 ITGA5 ITGA6 ITGAE ITGAL ITGAM ITGAX ITGB1 ITGB2 ITLN1 ITLN2 JAK1 JAK2 JAK3 KCNJ2 KIR3DL1 KIR3DL2 KIR3DL3 KIT KLRB1 KLRC1 KLRC2 KLRC3 KLRC4 KLRD1 KLRF1 KLRF2 KLRG1 KLRG2 KLRK1 LAG3 LAIR1 LAMP3 LCK LCP2 LEF1 LGALS3 LIF LILRA1 LILRA2 LILRA3 LILRA4 LILRA5 LILRA6 LILRB1 LILRB2 LILRB3 LILRB4 LILRB5 LITAF LTA LTB4R LTB4R2 LTBR LTF LY96 MAF MALT1 MAP4K1 MAP4K2 MAP4K4 MAPK1 MAPK11 MAPK14 MAPKAPK2 MARCO MASP1 MASP2 MBL2 MBP MCL1 MIF MME MR1 MRC1 MS4A1 MSR1 MUC1 MX1 MYD88 NCAM1 NCF4 NCR1 NFATC1 NFATC2 NFATC3 NFIL3 NFKB1 NFKB2 NFKBIA NFKBIZ NLRP3 NOD1 NOD2 NOS2 NOTCH1 NOTCH2 NT5E OAZ1 PAX5 PDCD1 PDCD1LG2 PDCD2 PDGFB PDGFRB PECAM1 PIGR PLA2G2A PLA2G2E PLAAT4 PLAU PLAUR PML POLR1B POLR1G POLR2A POU2F2 PPARG PPBP PPIA PRDM1 PRF1 PRKCD PSMB10 PSMB5 PSMB7 PSMB8 PSMB9 PSMC2 PSMD7 PTAFR PTGER4 PTGS2 PTK2 PTPN2 PTPN22 PTPN6 PYCARD RAF1 RAG1 RAG2 RELA RELB RORC RPL19 RTRAF RUNX1 S100A8 S100A9 S1PR1 SDHA SELE SELL SELPLG SERPING1 SH2D1A SIGIRR SKI SLAMF1 SLAMF6 SLAMF7 SLC2A1 SMAD3 SMAD5 SOCS1 SOCS3 SPP1 SRC STAT1 STAT2 STAT3 STAT4 STAT5A STAT5B STAT6 STING1 SYK TAGAP TAL1 TAP1 TAP2 TAPBP TBK1 TBP TBX21 TCF4 TCF7 TFRC TGFB1 TGFBI TGFBR1 TGFBR2 THY1 TICAM1 TIGIT TIRAP TLR1 TLR2 TLR3 TLR4 TLR5 TLR7 TLR8 TLR9 TNF TNFAIP3 TNFAIP6 TNFRSF10C TNFRSF11A TNFRSF13B TNFRSF13C TNFRSF14 TNFRSF17 TNFRSF1B TNFRSF4 TNFRSF8 TNFRSF9 TNFSF10 TNFSF11 TNFSF12 TNFSF13B TNFSF15 TNFSF4 TNFSF8 TOLLIP TP53 TRAF1 TRAF2 TRAF3 TRAF4 TRAF5 TRAF6 TUBB TYK2 UBE2L3 VCAM1 VTN XBP1 XCL1 XCR1 ZAP70 ZBTB16 ZEB1
